Paper: PMC9072607 (part 1 of 7)
Source: Rummagene, which extracts columns of genes from supplementary tables. Genes are given as human symbols even where the study used another organism, and not in the table's order.

Column: 13619_2022_118_MOESM5_ESM.xlsx-Paneth_cell_in_human-Fig_3C-Unnamed_0
Caption: Paneth cells were identified based on LYZ (Lyz1 in mouse) and DEFA**5**  Additional file 5: Table S5. Shows differentially expressed genes in murine and human Paneth cells in Fig. 3C
Genes (251): A1CF, ABCA5, ABCD1, ACE, ACSL4, ACYP2, ADAM15, AHI1, AKAP9, ALDH1A1, ALDOB, ANGEL1, AOC1, APOA1, APOA4, AREG, ARHGAP44, ARHGEF7, ARSA, ASCL2, ATP1B3, AZGP1, B4GALT2, BCL3, BEST1, CALCOCO2, CAPN1, CAPN12, CAPN5, CARD10, CCNI, CD46, CD59, CDC25B, CDK10, CDKN1C, CEBPD, CELF2, CFAP65, CHD9, CHP2, CHPF, CKAP4, CLASRP, CLU, CMTM8, CMTR2, COL16A1, COXFA4L3, CPM, CREB3L3, CRYL1, CSRNP2, CUL5, CYP27A1, D2HGDH, DAAM1, DCTD, DDAH1, DDAH2, DDC, DDX18, DEF6, DGKH, DHRS1, DNASE1, DPEP1, DST, DUSP22, EIF2AK1, ELMO3, EMP2, ENC1, ENG, EPC1, EPHB2, EPHX2, FABP1, FAM177A1, FBP1, FBXL15, FBXO11, FGFR4, FLNB, GABPB1, GAPDH, GBE1, GDF15, GGT7, GPATCH2L, GPRC5C, GSDMD, HDHD3, HEBP1, HES1, HMGN3, HMGXB4, HNRNPA1, HOOK2, HPCAL1, HSD17B2, HSD3B7, HSH2D, HSPB1, ID2, IGFBP2, IL22RA1, ILF2, INPP1, INSR, IP6K2, ISOC2, ITPR2, JADE2, JPH1, KDM5D, KIF12, KIF19, KLHDC3, KLHL9, KLK11, KLK12, KRT10, LCMT1, LCN2, LGALS3, LRP5, LRRFIP1, LSM8, LUC7L3, MAL2, MAOA, MAP3K11, MARCKS, MARCKSL1, MCTS1, MFSD12, MICAL1, MKKS, MON1B, MPST, MSRB2, MST1, MXI1, MYO1C, NBEAL1, NBL1, NDRG2, NEK10, NEURL1, NKX2-2, NME3, NR4A2, NSUN6, NUBPL, OLFM4, PAQR8, PARP1, PCK1, PDIA4, PDK2, PDLIM4, PHB1, PHKA2, PHLDA2, PLAG1, PLEKHA3, PLEKHB1, PLXNB1, PMM1, PPDPF, PPIC, PRAP1, PRDX4, PROX1, PRSS2, PRUNE2, PSMB9, PSTPIP1, PXN, RAB26, RABEP2, RAD9A, RASSF7, RBBP8NL, RBL2, RBM14, RBP2, RCCD1, RHBDL1, RHOBTB3, RNF145, RPUSD1, RTN4, S100A6, SAPCD2, SARS2, SAT1, SAT2, SEMA3B, SERPINF1, SEZ6L2, SHB, SLC17A5, SLC2A5, SLC38A5, SLC39A5, SLC39A6, SLC44A4, SLC4A7, SLC5A1, SLC6A19, SLC7A9, SPATA2L, SRSF9, ST6GALNAC1, STAP2, STOML2, STYXL1, SYCE1L, SYP, TAB3, TCEAL1, TEAD2, TESC, TESK2, TINAGL1, TM4SF5, TMEM25, TMEM87A, TPRN, TRAP1, TRIM50, TSPO, TSTD1, U2AF1L4, UBE2I, UBE2Z, UGT8, UPRT, VAV3, VILL, VSIG10, VWA1, XRCC6, XRN2, YBEY, YTHDF2, ZKSCAN1, ZKSCAN8, ZNF358

Column: 13619_2022_118_MOESM5_ESM.xlsx-Paneth_cell_in_mouse-Fig_3C-Unnamed_0
Caption: Paneth cells were identified based on LYZ (Lyz1 in mouse) and DEFA**5**  Additional file 5: Table S5. Shows differentially expressed genes in murine and human Paneth cells in Fig. 3C
Genes (1999): AACS, ABCA7, ABCB10, ABCB6, ABCB7, ABCB9, ABCC2, ABCD3, ABCF1, ABCF2, ABCF3, ABHD11, ABHD13, ABHD16A, ABHD17A, ABHD17B, ABHD17C, ABI1, ACAA1, ACAD11, ACADM, ACADSB, ACBD3, ACBD5, ACER2, ACOX1, ACOX2, ACSF3, ACSL1, ACSL3, ACTN4, ACTR10, ACTR1B, ACTR2, ACTR3, ACVR1C, ACYP1, ADAM10, ADAM9, ADCK5, ADCY9, ADGRE5, ADGRG1, ADIPOR1, ADIPOR2, ADK, ADRB2, AEN, AFF4, AFTPH, AGAP1, AGAP3, AGFG1, AGO2, AGPAT3, AGPAT5, AGR2, AGT, AHCYL1, AHCYL2, AIFM1, AIG1, AK2, AKAP13, AKAP8, AKIRIN1, AKIRIN2, AKR1B1, AKR1E2, AKT1, ALAS1, ALCAM, ALDH1B1, ALDH5A1, ALG1, ALG11, ALG5, ALKBH6, ALKBH8, ALS2, AMFR, AMMECR1L, AMPD2, AMPD3, ANAPC2, ANGEL2, ANK3, ANKRD13C, ANKRD17, ANKRD40, ANKRD54, ANO10, ANP32A, ANP32E, ANXA11, ANXA4, AP1G2, AP2A2, AP2B1, AP3M1, AP3S1, APEH, APOE, APOH, APOO, APP, APPBP2, APPL2, AQP11, AQR, ARAF, ARAP2, ARF1, ARF5, ARF6, ARFGAP1, ARFGEF1, ARFGEF2, ARFIP1, ARG2, ARHGAP1, ARHGAP18, ARHGAP21, ARHGAP24, ARHGAP32, ARHGAP5, ARHGDIA, ARHGEF11, ARHGEF12, ARHGEF19, ARHGEF26, ARHGEF28, ARHGEF38, ARID1A, ARID1B, ARIH1, ARL1, ARL2, ARL4A, ARL5B, ARL6IP5, ARL8A, ARL8B, ARMCX3, ARPC5, ARPC5L, ASAH1, ASAP2, ASCC3, ASF1A, ASH1L, ASNS, ASNSD1, ASPA, ASXL2, ATF1, ATF2, ATF6, ATF6B, ATG2B, ATG4B, ATG4D, ATG7, ATP11B, ATP13A2, ATP13A3, ATP1B1, ATP2A2, ATP2A3, ATP2B1, ATP2C2, ATP6V0A2, ATP6V0E1, ATP6V1B2, ATP6V1C1, ATP8A2, ATP8B1, ATRX, ATXN1, ATXN2L, ATXN7, AZI2, AZIN1, B3GAT3, B4GALNT1, B4GALT1, B4GALT7, BABAM1, BAG3, BAIAP2L1, BAIAP2L2, BAMBI, BCAR3, BCAT2, BCKDK, BCL2L14, BCL2L2-PABPN1, BCL7B, BCR, BHLHE40, BICD1, BIRC6, BLNK, BLOC1S2, BLVRA, BMP2, BMP7, BNIP3L, BOLA1, BPGM, BPHL, BPNT1, BRCC3, BRD1, BRPF1, BRPF3, BRWD3, BSG, BSN, BTBD1, BTF3L4, BUB3, BZW1, C1GALT1, C1GALT1C1, C8orf76, CABLES2, CACTIN, CAD, CALM1, CALM3, CAMK1, CAMK1D, CAP1, CAPN7, CAPN8, CAPN9, CAPRIN1, CAPZA2, CARHSP1, CASP6, CASP8, CBFA2T3, CBLB, CBX5, CCDC71, CCDC71L, CCDC85C, CCL27, CCND1, CCND3, CCNH, CCNL1, CCNT1, CCNT2, CCNY, CCRL2, CCS, CCT2, CCT3, CCT4, CCT5, CCT7, CD200, CD2AP, CD38, CD81, CD82, CDADC1, CDC16, CDC25A, CDC34, CDC40, CDC42, CDC5L, CDH1, CDH17, CDHR2, CDIPT, CDK12, CDK13, CDK16, CDK17, CDK18, CDK2AP1, CDK2AP2, CDK4, CDK7, CDK9, CDKL2, CDKN1A, CDKN1B, CDKN2AIP, CDKN2B, CEBPG, CELA1, CELF1, CENPV, CEP170B, CEPT1, CERS2, CERS4, CES1, CETN3, CFAP20, CGREF1, CHAC1, CHAC2, CHCHD3, CHD2, CHD3, CHD6, CHD7, CHID1, CHKA, CHM, CHMP2A, CHMP2B, CHMP4C, CHMP5, CHN2, CHORDC1, CHPT1, CHRM3, CHTOP, CHUK, CIB2, CITED2, CKS1B, CLCN3, CLCN4, CLDN15, CLDN23, CLIC4, CLINT1, CLIP1, CLK4, CLN5, CLPS, CLPTM1, CLPTM1L, CLRN3, CLTB, CNBP, CNNM4, CNOT3, COBL, COLGALT1, COMT, COPA, COPB2, COPG1, COPS3, COPS4, COPS6, COPS7A, COPZ2, COQ10A, COQ10B, COQ2, COQ6, CORO1A, CORO1C, COX7A1, CPD, CPEB3, CPNE3, CPSF2, CPSF6, CPSF7, CPT2, CR1, CRACR2A, CREB3L1, CREB3L2, CREB3L4, CREG1, CRELD2, CREM, CRIP1, CRK, CRLF1, CRNKL1, CRYZL1, CSNK1A1, CSNK1G2, CSNK1G3, CSNK2A2, CSRP2, CSTF2, CTBP1, CTCF, CTDSPL, CTNND1, CTSA, CTSB, CTSH, CTSZ, CTTN, CUL1, CUL3, CUL4A, CWC27, CWF19L2, CXADR, CXXC5, CYB561, CYB5B, CYB5R4, CYTH2, DACT2, DBI, DBT, DCAF12, DCUN1D3, DCUN1D5, DDIT4, DDX20, DDX24, DDX39A, DDX39B, DDX3X, DDX3Y, DDX41, DDX47, DDX49, DDX50, DDX52, DDX54, DDX56, DDX6, DEGS1, DEGS2, DENND2D, DEPTOR, DERL1, DERL2, DESI2, DGAT2, DGKA, DGKD, DGKZ, DHCR7, DHRS7, DHRS7B, DHX15, DHX8, DHX9, DIAPH1, DIO1, DIP2B, DLD, DLG3, DLGAP4, DLST, DMXL1, DNAJA1, DNAJA2, DNAJA3, DNAJB1, DNAJB11, DNAJB12, DNAJB14, DNAJB6, DNAJB9, DNAJC1, DNAJC10, DNAJC12, DNAJC19, DNAJC25, DNAJC3, DNAJC5, DNAJC7, DNASE2, DNM2, DNMT1, DOCK1, DOCK7, DPF3, DPP8, DPYSL2, DRAP1, DSP, DSTN, DTYMK, DUSP1, DUSP11, DUSP16, DUSP5, DUSP8, DYNC1LI1, DYNLL1, DYNLL2, DYNLRB1, DYRK1A, DYRK2, ECHDC1, EDEM1, EDEM2, EDEM3, EEIG1, EFNB1, EFR3A, EGR1, EGR2, EHD4, EHHADH, EHMT2, EIF1AY, EIF2AK2, EIF2AK3, EIF2B1, EIF2B4, EIF3F, EIF3H, EIF3M, EIF4A1, EIF4A3, EIF4E, EIF4E2, EIF4G1, EIF4G2, EIF4H, ELAVL1, ELF1, ELF2, ELOVL6, EMC8, EML4, ENOX2, ENPP1, ENPP4, ENPP5, ENTPD2, ENTPD7, EP400, EPB41L3, EPB41L4B, EPB41L5, EPB42, EPM2AIP1, EPS8, ERAP1, ERGIC1, ERGIC2, ERI1, ERI3, ERLIN2, ERN2, ERO1A, ERO1B, ERP44, ESCO1, ESRP1, ESYT2, ETNK1, ETS2, EVI5, EWSR1, EXOC3, EXOC6B, EXOSC10, EXOSC4, EXOSC5, EXOSC7, EXT2, EXTL1, EXTL3, EZR, FAF1, FAM110A, FAM114A2, FAM120A, FAM135A, FAM13A, FAM162A, FAM187B, FAM193A, FAM20A, FAM20B, FAM222A, FAM234B, FAM3D, FAM53A, FAM76B, FAR1, FARS2, FARSA, FARSB, FASN, FBLN1, FBXL20, FBXL3, FBXL4, FBXO30, FBXO46, FBXO8, FBXW8, FCHSD2, FDX1, FEM1C, FER, FFAR2, FFAR4, FGD4, FGFR1OP2, FGFR3, FGL2, FH, FHL2, FILIP1L, FKBP3, FKBP4, FLYWCH1, FMR1, FNBP1L, FNDC3A, FNDC3B, FOSL2, FOXA1, FOXJ3, FOXO1, FOXP4, FRAT2, FRK, FRRS1, FRY, FRYL, FUBP1, FUCA1, FUCA2, FUNDC1, FUS, FXYD3, FYN, FZD5, G2E3, G3BP2, G6PC3, GAB1, GABARAPL1, GABARAPL2, GABBR1, GABPA, GAK, GAL3ST1, GALE, GALNT1, GALNT10, GALNT12, GALNT3, GALNT6, GALNT7, GAN, GANAB, GARIN4, GAS2L1, GATA5, GATA6, GATAD2A, GATAD2B, GCA, GCAT, GCC2, GCNT3, GDI2, GDPD1, GFPT1, GGA1, GGA2, GGA3, GGCT, GHITM, GHR, GID8, GLA, GLO1, GLRX3, GLRX5, GLS, GLT1D1, GLTP, GLUL, GLYR1, GMFG, GMPPA, GNA11, GNA12, GNA13, GNAS, GNAT2, GNB1, GNB2, GNL3L, GNPTG, GOLGA1, GOLGA3, GOLGA7, GOLM1, GOLPH3, GOLPH3L, GOLT1B, GON4L, GORASP2, GOSR2, GOT1, GPA33, GPAT4, GPATCH4, GPATCH8, GPER1, GPN1, GPN3, GPR107, GPT2, GPX1, GRB7, GRHPR, GRK6, GRPEL1, GRPEL2, GRTP1, GSR, GSTM3, GTF2B, GTF2IRD1, GTPBP1, GTPBP2, GTPBP4, GUCA2B, GXYLT1, HABP2, HACD1, HACD2, HACD3, HADH, HAPLN4, HBS1L, HCFC2, HDAC10, HDAC2, HDGF, HEATR5A, HECTD4, HERC1, HERC4, HERPUD2, HEXA, HGFAC, HIBADH, HIBCH, HIGD2A, HINT3, HIPK1, HM13, HMGCS1, HMOX2, HNF4A, HNF4G, HNRNPA3, HNRNPF, HNRNPH2, HNRNPU, HNRNPUL1, HOMER1, HOMER2, HPD, HPRT1, HS2ST1, HS6ST1, HSBP1L1, HSD17B10, HSD17B8, HSP90AB1, HSPA13, HSPA4, HSPA5, HSPA8, HSPE1-MOB4, HSPH1, HUWE1, ICA1, ICE1, IDH3A, IDI1, IER5, IFITM1, IFNGR1, IGDCC4, IGFBP4, IHH, IKBKE, IKBKG, IKZF5, IL11RA, ILKAP, IMMP1L, IMPA1, IMPDH1, ING1, ING3, ING4, INO80, INSIG1, INSL6, INSRR, IP6K1, IPMK, IPO4, IPO5, IPO7, IQGAP1, IQGAP2, IRAK1, IRAK2, IRAK3, IRF2BP2, IRF6, IRF7, IRF8, IRF9, IRS2, ISCA1, ISCA2, ITCH, ITGB1, ITM2B, ITPKC, ITSN2, IVD, IVNS1ABP, IWS1, JADE1, JAK1, JAKMIP1, JARID2, JMJD6, JUP, KAT2B, KAT6A, KAT6B, KAT7, KATNA1, KCNE3, KCNK1, KCNMA1, KDELR1, KDELR3, KDM1B, KDM2A, KDM2B, KDM3A, KDM4A, KDM5B, KDM5C, KDM6B, KDM7A, KDSR, KEAP1, KHDRBS3, KIAA1671, KIF13B, KIF1B, KIF21A, KIF2A, KIT, KLF10, KLF15, KLF2, KLF3, KLF4, KLF6, KLF7, KLF9, KLHDC8A, KLHL7, KPNA1, KPNA4, KRCC1, KRIT1, KRT7, KRTCAP3, LAGE3, LAMB1, LAMP1, LAMP2, LANCL1, LAP3, LAPTM4A, LAPTM4B, LARP1, LARP4, LARP4B, LARS2, LASP1, LATS1, LCP1, LDLR, LENG8, LEPROT, LEPROTL1, LETM1, LGALS12, LGR4, LIMD1, LIMS3, LIN7C, LIPH, LITAF, LLGL2, LMAN1, LMAN2, LNPEP, LPGAT1, LPIN1, LPP, LRP10, LRP6, LRRC26, LRRC58, LRRC8A, LRRFIP2, LSM14A, LSM14B, LSM4, LTA4H, LTV1, LUC7L, LURAP1L, LUZP1, LXN, LYPD6B, LYPD8, LYRM9, LYSMD3, LZTR1, LZTS2, MACF1, MAFK, MAGT1, MAN1B1, MAN2A1, MAN2B1, MAN2C1, MANF, MAP1S, MAP2K1, MAP2K2, MAP2K6, MAP3K1, MAP3K2, MAP7, MAPDA, MAPK1, MAPK13, MAPK3, MAPK8IP3, MAPK9, MAPRE1, MAPRE2, MARK2, MARVELD2, MAST4, MBD1, MBD2, MBD3, MBNL2, MBTD1, MCEE, MCF2L, MCFD2, MCTP2, MCU, MDH1, MDH2, MDM2, MECOM, MED13, MED13L, MED25, MEF2D, MEP1B, METAP1, METTL23, METTL6, MFSD6, MGA, MGAM, MGAT4B, MGAT5, MIB1, MICU1, MICU2, MID1IP1, MIEN1, MINK1, MKRN1, MKX, MLF2, MLLT10, MLLT3, MLPH, MLX, MMP15, MMP20, MMP7, MOB2, MOB3A, MOCS3, MON1A, MON2, MORC3, MORF4L1, MORF4L2, MPC1, MPND, MPV17, MPV17L2, MRI1, MRPL11, MRPL23, MRPL38, MRPS12, MRPS17, MRPS7, MRPS9, MSANTD2, MSL3, MSMO1, MSRB1, MTA2, MTCH2, MTFR1L, MTHFD1L, MTHFD2, MTMR10, MTMR3, MTMR4, MTPN, MTSS1, MTX2, MUC13, MVK, MXD1, MXD4, MYCBP2, MYH9, MYO1B, MYO5C, MYO7B, MYOF, NAA15, NAA25, NAA30, NAA50, NABP1, NABP2, NACC1, NAGA, NAP1L4, NAPA, NAPG, NAT8, NAV2, NCOA1, NCOR1, NCOR2, NDEL1, NDFIP1, NDFIP2, NDUFA10, NDUFAF2, NDUFS1, NECAP1, NEDD4, NEDD9, NEK1, NEK9, NEURL3, NFASC, NFAT5, NFE2L2, NFIA, NFIL3, NFKBIB, NGDN, NHERF1, NHERF2, NINJ1, NIP7, NIPA2, NIPAL1, NIPAL2, NIT1, NKAP, NKIRAS1, NKIRAS2, NKTR, NLN, NLRP6, NME6, NOCT, NOP58, NOSTRIN, NPC1L1, NPEPL1, NPM3, NR1H2, NR2F6, NR4A1, NSRP1, NSUN2, NT5C3A, NT5C3B, NUAK2, NUBP1, NUCLEOLIN, NUDC, NUDT5, NUP153, NXF1, NXNL2, OAS1, OASL, OAT, OCIAD2, OCLN, ODF2L, OGDH, OGT, ORMDL2, ORMDL3, OSBP, OSBPL2, OSBPL5, OSBPL6, OSBPL9, OSR2, OTC, OTUD4, OTUD5, OTUD6B, OTUD7B, OXCT1, OXSR1, P2RX4, P4HA1, PABPC1L, PAFAH1B1, PAIP2, PAK1, PAK1IP1, PAK2, PALS1, PANX1, PAPSS1, PARP9, PAXBP1, PCBD1, PCBD2, PCCB, PCDH1, PCMTD1, PCMTD2, PCYOX1, PCYOX1L, PCYT1A, PCYT2, PDCL, PDGFA, PDHA1, PDHB, PDIA5, PDLIM1, PDLIM7, PDP2, PDZRN3, PELI1, PEX11A, PEX6, PEX7, PGLYRP1, PGM1, PGM3, PGP, PGRMC1, PHC2, PHF10, PHF20L1, PHF21A, PHF23, PHGDH, PHKB, PHKG2, PHLDA1, PHLPP1, PHOSPHO2, PI4K2B, PIAS2, PIAS4, PIGK, PIKFYVE, PIM3, PIN4, PIP4K2C, PIP5K1B, PITPNA, PJA1, PJA2, PKLR, PLA2G2F, PLCB1, PLCL2, PLD1, PLEKHA7, PLEKHA8, PLEKHB2, PLEKHG2, PLIN3, PLLP, PLPP1, PLPP5, PM20D1, PMEPA1, PMM2, PNLIPRP1, PNPLA2, POGK, POLB, POLG2, POLR2A, POLR2C, POLR2G, POLR2J3, POLR3K, POMGNT1, POMGNT2, PON2, PON3, PPA1, PPAN-P2RY11, PPARD, PPFIA1, PPFIBP2, PPIL4, PPIP5K2, PPM1A, PPM1G, PPP1R12A, PPP1R12C, PPP1R13B, PPP1R15A, PPP1R15B, PPP1R2, PPP1R37, PPP2CA, PPP2R2A, PPP2R5A, PPP2R5C, PPP3CA, PPP3CB, PPP4C, PPP5C, PPP6R3, PPRC1, PPT2, PRDX1, PRDX3, PRDX6, PRELID2, PRELID3B, PRKAA2, PRKACA, PRKAR2A, PRKCD, PRKCZ, PRMT3, PRMT7, PROSER2, PRP4K, PRPF19, PRPF40A, PRR15, PRRG2, PRSS23, PSEN1, PSEN2, PSENEN, PSMA2, PSMA4, PSMA7, PSMB1, PSMB2, PSMB3, PSMB4, PSMB5, PSMB6, PSMC2, PSMC3, PSMC4, PSMC5, PSMD1, PSMD10, PSMD11, PSMD12, PSMD2, PSMD3, PSMD6, PSMD7, PTBP1, PTBP3, PTDSS1, PTGER4, PTGR2, PTK2, PTP4A1, PTP4A2, PTP4A3, PTPN1, PTPN11, PTPN2, PTPRF, PTPRH, PTPRJ, PTTG1, PUM2, PURA, PURB, PUS1, PUS7, PWP2, PXYLP1, PYCARD, PYCR2, PYGB, PYROXD2, QPCTL, QRICH1, QSOX1, R3HDM1, R3HDM2, RAB10, RAB11FIP4, RAB14, RAB15, RAB18, RAB1A, RAB22A, RAB24, RAB25, RAB27A, RAB27B, RAB28, RAB2A, RAB40C, RAB7A, RAB8A, RAB9A, RABEP1, RABGAP1, RAD23B, RAE1, RALA, RALB, RAMP1, RANBP10, RANBP2, RAP1A, RAP1GAP, RAPGEF2, RAPGEF3, RAPH1, RASAL2, RASEF, RASSF1, RASSF3, RASSF4, RBBP6, RBFOX2, RBM15B, RBM27, RBM28, RBM39, RBM47, RBM5, RBM6, RBM7, RBX1, RCAN3, RCBTB1, RCOR1, REEP3, REEP5, REG4, RERE, REST, RETNLB, REXO1, REXO4, RFC2, RFX7, RGL2, RHEB, RHOA, RHOQ, RHPN2, RIC8A, RIGI, RILPL2, RIN2, RIOK1, RIOK2, RIPK4, RIT1, RLF, RMDN3, RMND5A, RNASE1, RNASE4, RND3, RNF115, RNF121, RNF126, RNF128, RNF138, RNF14, RNF2, RNF38, RNF5, RNF6, ROCK1, ROCK2, RPAP3, RPS6KA1, RPS6KB1, RPUSD4, RRAGA, RRAGC, RRAS2, RRM2B, RRP1, RSBN1L, RSF1, RSRC2, RTN3, RTP4, RXRB, RYK, S100A16, SACK1E, SACK1F, SAFB, SAMD4B, SAMD8, SAP30L, SAR1B, SAV1, SBNO2, SC5D, SCAF1, SCAF11, SCAF8, SCAMP1, SCAMP2, SCD, SCFD2, SCLY, SCML4, SDC4, SDCBP, SDE2, SDF2, SDHA, SDHD, SDSL, SEC11A, SEC11C, SEC13, SEC14L1, SEC14L2, SEC16A, SEC22A, SEC22B, SEC23B, SEC24A, SEC24B, SEC31A, SECISBP2L, SEL1L, SEMA4A, SENP2, SENP6, SERBP1, SERHL2, SERINC1, SERINC3, SERINC5, SERPINB1, SERTAD2, SESN3, SETD3, SF3B3, SFPQ, SFSWAP, SFT2D1, SFT2D2, SFXN1, SGPP2, SGTA, SH2D4A, SH3BGRL, SH3D19, SH3GLB1, SH3RF1, SHISA5, SHOC2, SHROOM3, SIK3, SIKE1, SIN3B, SIRPG, SIRT1, SKIC2, SKIC8, SKIL, SLC12A8, SLC16A6, SLC16A7, SLC17A4, SLC17A9, SLC18A1, SLC18B1, SLC19A1, SLC1A4, SLC1A5, SLC22A1, SLC22A15, SLC25A11, SLC25A3, SLC25A35, SLC25A39, SLC25A47, SLC26A2, SLC27A1, SLC27A2, SLC30A2, SLC30A4, SLC30A5, SLC31A1, SLC31A2, SLC35A1, SLC35A2, SLC35B2, SLC35B3, SLC35C1, SLC35E1, SLC38A10, SLC38A2, SLC39A1, SLC39A10, SLC39A7, SLC39A8, SLC3A2, SLC41A1, SLC41A2, SLC43A2, SLC44A3, SLC45A4, SLC4A2, SLC6A6, SLC7A4, SLC9A1, SLC9A8, SLF2, SLK, SLMAP, SMAD1, SMAD4, SMAP1, SMAP2, SMARCA4, SMARCC2, SMARCD2, SMC6, SMG5, SMPD1, SMS, SMURF2, SMYD2, SNRK, SNRNP48, SNRPA1, SNRPD3, SNTB1, SNX15, SNX17, SNX19, SNX20, SNX4, SNX5, SNX7, SOAT1, SOCS1, SOCS6, SORBS2, SORD, SORT1, SOWAHA, SP3, SPAST, SPATS2L, SPDEF, SPEN, SPINT2, SPNS1, SPSB2, SPTAN1, SPTBN1, SPTLC2, SRC, SRCAP, SREBF1, SREBF2, SRF, SRP54, SRPK1, SRPRA, SRSF11, SRSF3, SSBP3, SSH1, SSH3, SSRP1, ST3GAL1, ST6GALNAC2, ST6GALNAC4, ST7L, STAM, STAM2, STARD3NL, STARD4, STIM2, STIP1, STK11, STK16, STK17B, STK24, STK25, STK3, STK35, STK38, STK39, STT3A, STT3B, STX16, STX17, STX3, STX5, STX8, STXBP6, STYK1, SUCLA2, SUDS3, SUGP1, SULT1C2, SUPT20H, SURF4, SUSD6, SWAP70, SYNCRIP, SYNGR2, SYNJ2, SYPL1, SYT7, SYTL2, SYVN1, TAB1, TAB2, TACC2, TAF4, TAF6L, TAGLN2, TANC2, TAOK1, TAOK3, TARDBP, TAX1BP1, TBC1D10A, TBC1D14, TBC1D15, TBC1D17, TBC1D22B, TBC1D5, TBC1D8, TBC1D9B, TBCK, TBL3, TBX3, TCEA1, TCF12, TCF4, TCP1, TEP1, TESK1, TET2, TET3, TEX30, TFAM, TFCP2L1, TFPI, THAP2, THBS1, THNSL2, THRAP3, THUMPD3, TIAL1, TIFA, TIGD2, TIMM10B, TIMM17A, TIMM17B, TIMM8A, TIMM8B, TIPARP, TIPE1, TKT, TLE1, TLK1, TLN1, TLR3, TM2D1, TM2D2, TM2D3, TM4SF4, TM9SF2, TM9SF3, TM9SF4, TMBIM1, TMC4, TMCC1, TMED3, TMED5, TMED6, TMED7-TICAM2, TMEM126A, TMEM167A, TMEM248, TMEM45B, TMEM50A, TMEM54, TMEM63B, TMEM86A, TMEM9, TMF1, TMOD3, TMPRSS2, TMPRSS4, TMUB2, TMX1, TNFRSF1A, TNK1, TNK2, TNPO2, TNPO3, TNRC18, TNRC6A, TNRC6C, TOP1, TOR1AIP1, TOR2A, TOX, TOX4, TP53INP1, TP53INP2, TPD52, TPD52L1, TPD52L2, TPP2, TPRG1L, TPSG1, TRA2B, TRAF2, TRAK1, TRAM1, TRAPPC3, TRAPPC4, TRAPPC6B, TRIB1, TRIM25, TRIM26, TRIM41, TRIOBP, TRMT1, TRNAU1AP, TRPM7, TSC22D1, TSC22D2, TSHZ1, TSLIG3A, TSLIG3C, TSN, TSPAN1, TSPAN12, TSPAN13, TSPAN3, TSPAN31, TSPAN5, TSPAN7, TST, TTC1, TTC39A, TTC7A, TTC7B, TTC9C, TTYH2, TUBA4A, TUBB, TUBGCP3, TUBGCP5, TULP4, TUSC3, TWF1, TXLNA, TXLNG, TXNDC5, TXNDC9, TXNIP, TXNL1, TXNRD1, TXNRD2, UAP1, UBA1, UBA3, UBA5, UBAC1, UBAC2, UBALD1, UBALD2, UBAP2L, UBE2A, UBE2B, UBE2D1, UBE2D2, UBE2D3, UBE2E1, UBE2G2, UBE2H, UBE2J1, UBE2J2, UBE2K, UBE2Q1, UBE2R2, UBE2S, UBE3A, UBE3B, UBE4A, UBN1, UBN2, UBP1, UBQLN1, UBQLN2, UBR2, UBR3, UBR5, UBTF, UBXN1, UBXN2A, UBXN4, UBXN6, UCHL5, UCK2, UCP2, UFSP2, UGGT1, UHRF2, UNC13B, UNC93B1, UPB1, UPF3B, UPP2, UROD, USF2, USP15, USP16, USP19, USP2, USP24, USP25, USP3, USP33, USP34, USP37, USP39, USP40, USP45, USP48, USP50, USP7, USP9X, UTP23, UTP4, VAMP3, VAMP4, VAMP7, VASP, VAT1, VCL, VCP, VDAC1, VDAC2, VDAC3, VEZF1, VKORC1L1, VLDLR, VMP1, VPS37C, VPS4B, VTI1B, VWA5A, WASL, WBP1, WBP2, WDR24, WDR26, WDR75, WIPF2, WNK1, WNK4, WNT3, WTIP, WWC1, XPNPEP1, XPO4, XRN1, YBX3, YES1, YIF1A, YIF1B, YIPF3, YIPF4, YIPF5, YIPF6, YKT6, YPEL3, YPEL5, YTHDF1, YWHAG, YWHAZ, ZBTB14, ZBTB22, ZBTB33, ZBTB35, ZBTB7A, ZBTB8A, ZC3H18, ZC3H7A, ZC3HAV1, ZCCHC7, ZCCHC9, ZCRB1, ZDHHC14, ZDHHC5, ZDHHC6, ZFAND1, ZFAND2A, ZFAND5, ZFAND6, ZFHX3, ZFP36, ZFP36L1, ZFR, ZKSCAN4, ZMYM5, ZMYND8, ZNF148, ZNF217, ZNF263, ZNF274, ZNF292, ZNF34, ZNF395, ZNF397, ZNF410, ZNF451, ZNF467, ZNF513, ZNF639, ZNF644, ZNF652, ZNF654, ZNF667, ZNF672, ZNF740, ZNF771, ZNF787, ZNRF1, ZSCAN26, ZYG11B, ZYX

Column: 13619_2022_118_MOESM8_ESM.xlsx-drug_metabolism_macaque-Fig_6B-gene
Caption: genes, and calculated Pearson correlation coefficients between human and other species (Fig. 6B, Table S**8**)  Additional file 8: Table S8. Shows correlation score in drug metabolism and transport between human and other species in Fig. 6B
Genes (42): AADAC, BCHE, CES1, CES2, CES5A, CYP1A1, CYP1A2, CYP1B1, CYP2C19, CYP2C9, CYP2J2, CYP2R1, CYP2S1, CYP2U1, CYP2W1, CYP3A4, CYP3A43, CYP4B1, CYP4F12, CYP4X1, GSTA3, GSTA4, GSTM2, GSTM3, GSTO2, GSTP1, GSTZ1, HPGDS, LTC4S, MGST1, MGST2, MGST3, NAT1, NAT2, NAT8, PON1, PON2, PON3, UGT1A1, UGT2A1, UGT2A3, UGT2B7

Column: 13619_2022_118_MOESM8_ESM.xlsx-drug_metabolism_pig-Fig_6B-gene
Genes (49): AADAC, CES1, CES5A, CYP1A1, CYP1A2, CYP1B1, CYP2A13, CYP2A6, CYP2A7, CYP2B6, CYP2D6, CYP2E1, CYP2F1, CYP2J2, CYP2R1, CYP2S1, CYP2U1, CYP2W1, CYP3A4, CYP3A43, CYP3A5, CYP3A7, CYP4B1, CYP4F2, CYP4F3, CYP4F8, CYP4X1, GSTA4, GSTK1, GSTM3, GSTM4, GSTO1, GSTO2, GSTZ1, HPGDS, LTC4S, MGST1, MGST2, MGST3, NAT1, NAT2, NAT8, PON1, PON2, PON3, TPMT, UGT1A3, UGT1A5, UGT2A3

Column: 13619_2022_118_MOESM8_ESM.xlsx-drug_metabolism_rat-Fig_6B-gene
Genes (54): AADAC, BCHE, CES1, CES2, CES4A, CES5A, CYP1A1, CYP1A2, CYP1B1, CYP2C18, CYP2C19, CYP2C9, CYP2D6, CYP2E1, CYP2F1, CYP2J2, CYP2R1, CYP2S1, CYP2U1, CYP2W1, CYP3A4, CYP3A43, CYP3A5, CYP3A7, CYP4A11, CYP4A22, CYP4B1, CYP4F12, CYP4F2, CYP4F3, CYP4F8, CYP4X1, GSTA5, GSTK1, GSTM1, GSTM3, GSTM4, GSTO1, GSTO2, GSTP1, GSTZ1, HPGDS, LTC4S, MGST1, MGST2, MGST3, NAT1, NAT2, NAT8, PON1, PON2, PON3, TPMT, UGT2A3

Column: 13619_2022_118_MOESM8_ESM.xlsx-drug_metabolism_mouse-Fig_6B-gene
Genes (66): AADAC, BCHE, CES1, CES2, CES4A, CES5A, CYP1A1, CYP1A2, CYP1B1, CYP2A13, CYP2A6, CYP2A7, CYP2C18, CYP2D6, CYP2E1, CYP2F1, CYP2J2, CYP2R1, CYP2S1, CYP2U1, CYP2W1, CYP3A4, CYP3A43, CYP3A5, CYP3A7, CYP4A11, CYP4A22, CYP4B1, CYP4F12, CYP4F2, CYP4F3, CYP4F8, CYP4X1, GSTA5, GSTK1, GSTM1, GSTM2, GSTM3, GSTM4, GSTO1, GSTO2, GSTP1, GSTZ1, HPGDS, LTC4S, MGST1, MGST2, MGST3, NAT1, NAT2, NAT8, PON1, PON2, PON3, TPMT, UGT1A1, UGT1A10, UGT1A3, UGT1A5, UGT1A6, UGT1A7, UGT1A8, UGT1A9, UGT2A1, UGT2A2, UGT2A3

Column: 13619_2022_118_MOESM8_ESM.xlsx-drug_transport_macaque-Fig_6B-gene
Genes (22): ABCC1, ABCC10, ABCC11, ABCC12, ABCC2, ABCC3, ABCC4, ABCC5, ABCC6, ABCG1, SLC15A1, SLC22A1, SLC22A13, SLC22A16, SLC22A2, SLC22A3, SLC22A6, SLC22A7, SLC22A8, SLCO1B3, SLCO1C1, SLCO2B1

Column: 13619_2022_118_MOESM8_ESM.xlsx-drug_transport_pig-Fig_6B-gene
Genes (26): ABCB1, ABCC1, ABCC10, ABCC11, ABCC12, ABCC2, ABCC3, ABCC4, ABCC5, ABCG1, ABCG2, SLC15A1, SLC22A1, SLC22A10, SLC22A13, SLC22A16, SLC22A2, SLC22A3, SLC22A6, SLC22A7, SLC22A8, SLC22A9, SLCO1B1, SLCO1B3, SLCO1C1, SLCO2B1

Column: 13619_2022_118_MOESM8_ESM.xlsx-drug_transport_rat-Fig_6B-gene
Genes (23): ABCC1, ABCC10, ABCC12, ABCC2, ABCC3, ABCC4, ABCC5, ABCC6, ABCG1, ABCG2, SLC15A1, SLC22A1, SLC22A13, SLC22A2, SLC22A3, SLC22A6, SLC22A7, SLC22A8, SLC22A9, SLCO1B1, SLCO1B3, SLCO1C1, SLCO2B1

Column: 13619_2022_118_MOESM8_ESM.xlsx-drug_transport_mouse-Fig_6B-gene
Genes (25): ABCB1, ABCC1, ABCC10, ABCC12, ABCC2, ABCC3, ABCC4, ABCC5, ABCC6, ABCG1, ABCG2, SLC15A1, SLC22A1, SLC22A13, SLC22A16, SLC22A2, SLC22A3, SLC22A6, SLC22A7, SLC22A8, SLC22A9, SLCO1B1, SLCO1B3, SLCO1C1, SLCO2B1

Column: 13619_2022_118_MOESM7_ESM.xlsx-Enterocyte_conserved-Fig_6A-gene
Caption: absorption and carbohydrate transport were expressed in all five species (Fig. 6A and Table S**7**)  Additional file 7: Table S7. Shows conserved and differentially expressed genes in enterocytes across five species in Fig. 6A
Genes (103): ABCC8, ABHD6, ACADVL, ACO2, AHNAK, AK2, ANXA2, AOC1, ARF6, ATP2C2, B2M, CARHSP1, CD82, CDHR2, CDHR5, CHGA, CHGB, CHP2, CIDEB, CNIH4, CORO2A, COX6B1, CPE, CTSF, CYTH2, DDX5, DGAT1, DNASE1, DPEP1, EIF4A2, EMP1, EPS8L3, ERBB2, EZR, FABP6, GABARAPL2, GK, GPD1, GPT, HDHD3, HKDC1, HMGN3, HSD17B11, ICA1, ID2, IQGAP2, ISL1, JUP, LGALS3, LMNA, LMO7, LTA4H, MGST1, MGST3, MISP, MME, MYH14, MYO1A, NEUROD1, NR1H4, NR4A1, NR4A2, NUCB2, OAT, P4HB, PARP1, PAX6, PCSK1, PCYT2, PDLIM2, PDZK1, PHLDB2, PLEC, PLS1, RAB17, RFX6, RGS2, RPRML, S100A10, SDHA, SERPINB6, SI, SLC15A1, SLC18A1, SLC38A11, SLC3A1, SLC5A1, SLC5A11, SLC6A19, SLC7A7, SLC7A9, SRI, SSBP3, STAP2, STK17B, TCEA3, TCN2, TMEM54, TMEM59, TOX, UQCRC1, XPNPEP2, YWHAB

Column: 13619_2022_118_MOESM7_ESM.xlsx-Enterocyte_in_human-Fig_6A-Unnamed_0; 13619_2022_118_MOESM7_ESM.xlsx-Enterocyte_in_human-Fig_6A-gene
Genes (532): A1CF, AADAC, ABCA5, ABCC3, ABHD11, ACAA1, ACAA2, ACADS, ACADVL, ACE, ACOT11, ACYP2, AGPAT2, AGPAT3, AGR2, AIG1, AK1, ALDOA, ALDOB, ALDOC, ANGPTL4, ANKRD37, ANO9, ANP32A, ANPEP, AP1M2, AP2S1, AP3S1, APEX1, APOA4, APOBEC1, APPL2, AQP3, ARF1, ARHGEF12, ARL14, ARL2, ARSA, ATF5, ATG4B, ATP1B3, ATP6V0D1, ATP6V0E1, B2M, B3GNT3, B3GNT7, B4GALT4, BAIAP2L2, BCL2L14, BLNK, BPHL, CAMKK2, CAMTA1, CARD10, CC2D1A, CCDC28A, CCDC57, CCDC88B, CCHCR1, CCL28, CCNG1, CCNI, CD151, CD164, CD46, CD9, CDX1, CEBPD, CENPV, CHCHD10, CHCHD5, CHID1, CHMP4B, CHN2, CHP1, CHP2, CHPF, CHPT1, CIDEC, CIMAP1B, CKS1B, CLDN15, CLDN3, CLDN4, CMTR2, CNFN, CNN3, COL17A1, COL4A2, COX6B1, COXFA4, COXFA4L3, CPT1A, CRACR2B, CRAT, CREB3L3, CRYL1, CSRP1, CST3, CTSS, CXADR, CYB561A3, CYB5A, CYBRD1, CYP27A1, DDAH1, DDAH2, DDC, DDX18, DDX21, DDX49, DECR1, DGUOK, DHDH, DHPS, DHRS1, DHRS3, DHRS7, DNAJC15, DNASE1, DOK4, DPEP1, DYNLRB1, ECHDC2, ECHS1, EDN2, EEF1D, EEF2, EHD4, EIF4A2, EIF4EBP2, ELF3, EMB, EMC9, ENSA, ENTPD2, EPHX2, EPN1, ERGIC1, ERGIC3, ESRRA, F10, F12, FABP1, FABP2, FAH, FAM151A, FAM177A1, FAM3A, FAM3C, FASTK, FBL, FBP1, FBXL15, FBXW5, FKBP2, FKBP3, FKBP5, FLOT1, FMO1, FUNDC2, FXYD3, G6PC1, GALK1, GAPDH, GAS6, GCNT1, GDE1, GGT6, GJB1, GK5, GNAS, GPA33, GPR35, GPRC5A, GPRC5C, GPX1, GPX4, GRHPR, GSTM3, GSTZ1, GTF2I, HADHA, HADHB, HDHD3, HEBP1, HEBP2, HES1, HEXIM1, HLA-DMB, HMGN3, HNRNPA1, HNRNPK, HOOK2, HPCAL1, HSBP1L1, HSD11B2, HSD17B2, HSD17B8, HSD3B7, HSF1, ID1, ID2, IDH3G, IFT172, IFT27, IGBP1, IGFBP4, IL2RG, IL6R, INSR, IP6K2, ISG15, ISG20, ISOC2, ITM2C, JTB, KAZALD1, KCNH6, KCNJ13, KCNK6, KCP, KIF12, KIF3B, KLF6, KLHDC2, KRT10, LAMA1, LAMB3, LCN2, LETMD1, LGALS2, LGALS3, LGALS3BP, LGMN, LHPP, LIPA, LIPH, LMO4, LPCAT4, LPIN3, LPP, LRRC28, LRRFIP1, LSM4, LSM7, LTBP4, LYSMD2, MACC1, MAL2, MAOA, MAOB, MAP3K11, MAP3K13, MAP7D1, MARCKS, MARVELD3, MATN2, MBOAT7, MCUR1, MFSD2A, MGAT4B, MIEN1, MISP, MLXIP, MPC2, MPHOSPH8, MPST, MPZL1, MRPL23, MRPS11, MRPS12, MRPS7, MSRB2, MST1, MT-ND2, MT-ND4, MT-ND5, MTMR11, MYH9, MYL9, MYO1C, NAA10, NABP1, NAMPT, NBEAL1, NBL1, NDRG1, NDUFA10, NEDD4L, NEU4, NEURL1B, NFATC2IP, NFIB, NHP2, NINJ1, NME3, NMRK1, NMT2, NOL4L, NQO2, NSUN6, NT5C, NTMT1, NUCB1, NUDC, NUDT16, OAZ1, OCIAD2, OLFM4, ORMDL1, P4HTM, PABPC1, PABPC4, PAPSS2, PAQR8, PCBD1, PCGF5, PCK1, PCK2, PCSK7, PDE4C, PDE9A, PDK2, PDK4, PDLIM1, PDLIM2, PDLIM5, PDXDC1, PDZD7, PFKL, PFN2, PGM1, PGRMC2, PHB2, PHYKPL, PIGR, PIH1D1, PIM3, PKIB, PLEKHJ1, PLEKHS1, PLIN2, PLIN3, PLLP, PLP2, PMM1, PNCK, PNKD, PNPLA2, POLD4, POLDIP2, POLE4, POLR2I, PPARA, PPCS, PPDPF, PPIA, PPIC, PPM1A, PPP1R14D, PPP2CB, PPP2R1A, PPP4C, PQBP1, PRAP1, PRDX1, PRELID2, PRELID3B, PRSS2, PSMB3, PSMB6, PSMD9, PSME2, PTK6, PXMP2, QTRT1, RAB13, RAB20, RAD23A, RAD9A, RALY, RAMP1, RANBP1, RARRES1, RBBP8NL, RBM39, RBP2, RBX1, REG1B, REG4, RGS2, RHBDD2, RNASE1, RND3, RNF125, RNF167, RNF5, RNPEP, RPL24, RPL26, RPL32, RPL35, RPL8, RPLP2, RPP25L, RPS27A, RPS3, RPS5, RPS6KB2, RSL1D1, RSL24D1, RTN4, S100A13, S100A16, S100A6, SAT1, SAT2, SCAMP4, SCRN2, SDCBP2, SDSL, SEMA3B, SFRP5, SGK1, SH3BGRL, SHD, SHMT1, SHROOM1, SIPA1, SLC10A2, SLC12A2, SLC23A3, SLC25A1, SLC25A23, SLC25A37, SLC25A4, SLC25A45, SLC27A2, SLC28A1, SLC2A8, SLC31A2, SLC34A3, SLC36A1, SLC37A4, SLC39A4, SLC39A5, SLC46A3, SLC4A7, SLC5A1, SLC5A9, SLC75A1, SMIM24, SMPDL3A, SMPDL3B, SNRPD3, SNRPG, SOCS3, SOD1, SORBS3, SOWAHA, SOX6, SPATS2L, SPSB1, SRI, SRSF5, SRSF9, ST13, ST6GALNAC1, STAP2, STAT3, STAU2, STOML2, SURF1, SYCE1L, SYNGR2, TAPBPL, TCEAL8, TCF7, TFPI, TGM2, THOP1, TIMM17B, TINAG, TLCD2, TM4SF5, TMA7, TMBIM1, TMEM14A, TMEM176B, TMEM25, TMEM50B, TMT1A, TMUB1, TMX2, TNFRSF1A, TNIP2, TNNC2, TONSL, TPM1, TRIM47, TSPAN12, TSPO, TUBB, TUFM, TWF2, UBE2I, UBXN6, UGT2A3, ULK3, USP8, VAMP5, VILL, VPS26B, VSIG10, VTI1B, WDR45, WNK2, XRCC5, XRCC6, YBEY, YIF1A, ZBTB16, ZBTB7B, ZDHHC3, ZDHHC6, ZFAND2B, ZFP36, ZFP36L2, ZKSCAN1, ZNF358, ZNF664

Column: 13619_2022_118_MOESM7_ESM.xlsx-Enterocyte_in_macaque-Fig_6A-Unnamed_0
Genes (265): ABCD1, ABCD4, ACADSB, ACER3, ACOT6, ADAMTSL5, ADCY4, ANKRD54, ANO6, AP1G2, ARAF, ARHGAP9, ARMCX3, ATF6B, ATL3, ATOSB, ATP2A1, ATP2C2, ATXN2, B4GALT1, BACE2, BATF2, BAZ1A, BAZ2A, BCL7B, BIN1, BTF3L4, BZW1, CAMK2N1, CAPN1, CAPZA1, CASP6, CBR3, CCDC13, CD2AP, CDC37, CDC42EP1, CDHR1, CLASRP, CLCN7, COPG1, CORO1A, CTNNB1, CUL7, CYP2J2, DCAF6, DDX3X, DEPDC5, DGKZ, DHX29, DPH2, DRC1, DUSP18, EEIG1, EFNA2, EHBP1L1, EMILIN1, ENTPD4, ENTREP3, ERLIN2, EXOSC8, FAAH, FABP5, FAM117A, FAM120A, FASTKD2, FAXDC2, FBLIM1, FCHSD1, FGD6, FHIP1B, FOXRED1, GAK, GALNS, GALNT12, GALNT3, GFM1, GGA3, GJA1, GK, GLA, GSN, GZMA, HAPLN4, HDAC10, HES2, HIPK3, HNRNPA3, HNRNPD, HNRNPH2, HNRNPL, HSPG2, IKBKG, IL6ST, INPP4B, INPP5K, IPO8, IRF9, JAG2, KCTD20, KIF17, KIF21A, KIFC3, KLHL23, KPNB1, KRIT1, LDLRAP1, LENG8, LIMS3, LMTK1, LPIN2, LRRC14, LRRC40, LRRC66, LTV1, LYZ, MAN1A1, MAP1S, MFN2, MFSD12, MGAT1, MGRN1, MICALL2, MKI67, MLPH, MMP15, MOCOS, MRC2, MRI1, MROH1, MRPL38, NAP1L4, NBEAL2, NDRG2, NEK7, NLRC5, NLRX1, NME6, NR1H2, NR3C2, NRDC, NT5C2, NUDT1, NUDT12, OSBPL2, OTUD5, OXNAD1, OXT, PAOX, PCCA, PCMTD1, PDE8B, PDGFRA, PDPK1, PDSS1, PER1, PHF1, PHF14, PHIP, PHOSPHO1, PHRF1, PIK3C2G, PLCB3, PLPP5, POLR1B, PPM1J, PPP1R8, PPP3CB, PRICKLE4, PRMT3, PRSS36, PRSS55, PSMB9, PTBP1, PTCD1, PTGER4, PTK2, PTPN2, PTTG1, PYGB, RAD23B, RAF1, RAP2A, RDH5, RERE, RETSAT, RGS1, RGS14, RNF145, RNF149, RNF19A, RTN4IP1, SCAP, SEC14L2, SERTAD3, SEZ6L2, SGK2, SH3BP1, SH3GLB2, SHMT2, SHPK, SLC20A1, SLC25A36, SLC25A43, SLC25A44, SLC2A5, SLC5A4, SLC6A20, SMARCC1, SNTB2, SNX14, SNX17, SNX29, SPINK2, SSBP4, STAMBPL1, STAR, STARD5, STAT6, STYXL1, SUGP1, SULT1E1, SYTL2, TAF7, TBC1D13, TBC1D25, TFB2M, TFF2, TGFBR2, TGIF2, THAP7, TIA1, TIMM8A, TIMP4, TMC7, TMEM184A, TMEM43, TMEM59L, TMPRSS15, TNFRSF1B, TNK1, TOR3A, TPD52L2, TPM4, TPST2, TRIM39, TSC22D3, TUBB2B, U2AF2, UBR1, UBR2, UEVLD, UNKL, VNN1, WSB1, YJEFN3, YTHDC2, ZC3H10, ZNF217, ZNF219, ZNF22, ZNF292, ZNF326, ZNF483, ZNF644
